Paper: PMC3751083 (part 4 of 4)
Source: Rummagene, which extracts columns of genes from supplementary tables. Genes are given as human symbols even where the study used another organism, and not in the table's order.

Column: 1471-2164-14-497-S3.xls-gene_cluster_14-Unnamed_2; 1471-2164-14-497-S3.xls-gene_cluster_14-Unnamed_6
Genes (277): ABAT, ABCA13, ABTB2, ADA2, ADAMTS16, ADAMTS18, ADAMTS5, ADD2, ADPGK, AFF1, AK8, AKAP9, AKTIP, ANGPT4, ANXA11, AOAH, ARHGAP21, ARHGAP22, ARID5B, ART3, ASIC2, ASTN2, ATP1A2, ATRX, BICD1, BNIP2, CACNA1C, CACNA1E, CACNA2D3, CADPS2, CAMK1D, CAST, CAVIN3, CCDC102B, CCDC3, CCDC91, CDC25C, CDH13, CDH2, CDH23, CDO1, CELF4, CEP164, CEP85L, CHD6, CHL1, CHRM3, CHRNA6, CIDEA, CNGB1, CNTN6, COBLL1, COL6A1, COLEC11, CORO2B, CPXM2, CRYBB3, CSMD1, CYP11A1, CYSLTR1, DAB1, DACH2, DBN1, DDRGK1, DDX10, DDX50, DEFA5, DGKK, DGUOK, DLG1, DLG2, DMD, DNAJA1, DOCK1, DPYD, DSCAM, DYNC1I1, EBP, EGR2, ERG, ESAM, EXOSC1, FAM53B, FAM81B, FAS, FAT4, FBN3, FBXO42, FDFT1, FGF12, FGF14, FHOD3, FIGN, FOXF1, FOXI1, FOXN2, FRAS1, FRMD3, FRRS1, FSD2, FXR1, GFAP, GLDC, GLIS1, GNAQ, GPATCH1, GPC6, GPM6A, GRHL1, GRID2, GRIK4, GRM7, GTF2A2, HDHD5, HIVEP3, HS3ST4, HS6ST3, HTRA1, IGF2BP3, IL5RA, INIP, INPP4B, IRF1, ITGA3, ITGA9, KCNJ4, KCNMA1, KCNQ5, KCNV2, KCTD8, KDM4C, KRT74, KYNU, LAMA1, LAMP3, LARGE1, LDLRAD2, LDLRAD3, LGR5, LHPP, LILRB1, LOC400499, LPAR4, LRMDA, LRRC4C, LRRN1, MACROD2, MAP2K3, MAP3K8, MDFI, MECOM, MINPP1, MIPEP, MMP1, MPPE1, MPPED2, MPZL1, MRPL18, NAALADL2, NALCN, NCAM1, NCOA2, NDUFA12, NEDD4L, NELL1, NGEF, NKAIN3, NOS1AP, NPAS3, NSG1, NSL1, NTNG1, OLIG2, OR5D13, OSBPL10, OSGIN2, OVOL2, P2RY12, P4HA2, PALM2AKAP2, PAN3, PBX1, PDE11A, PGK1, PGRMC2, PICALM, PIEZO2, PIK3R5, PINX1, PLD5, PLEKHA1, POTEA, POU6F2, PPFIBP1, PPIF, PRELID3A, PREX1, PRPF4, PRR7, PTPRD, PUS7, PXDC1, QRFPR, RARB, RBMS3, RELN, REN, RERG, RNF114, RNF170, RNF183, ROR1, RRP12, RRP1B, SANBR, SCFD2, SDK1, SELP, SEPTIN9, SERGEF, SH3GL3, SIPA1L2, SIRPA, SLC22A23, SLC22A7, SLC26A11, SLC35F1, SLC35G5, SLC4A10, SMARCA5, SOCS4, SOX5, SPAG16, SPON1, SRP68, SRPX, SYT6, SZRD1, TAF4, TAF7L, TAFA1, TCP1, TEX35, TGFBR3, THOC2, TMEM121B, TMEM135, TMEM51, TMPRSS13, TNC, TNFRSF1B, TNRC6A, TRAF3, TRDN, TRIM44, TRPM3, TSHZ2, TTLL2, UBASH3B, UNC45B, UTP25, VAV3, WDR1, WDR37, WTAP, WWOX, XDH, ZDHHC16, ZFAND3, ZFAND5, ZMIZ1, ZNF239, ZNF280D, ZNF343, ZNF385B, ZNF385D, ZNF563

Column: 1471-2164-14-497-S2.csv--Shared_gene
Caption: approach, NC subjects in FHS and THCCG subjects with multiple high blood pressure readings (≥1**2**)  Additional file 2Sample IDs used in the 5 datasets  Click here for file
Genes (96): A2ML1, ABCA12, ABCB4, ACOX3, ADAMTS6, ADGRL3, AK5, AKAP12, ALPK2, AMIGO1, ANK1, ANO1, ARHGAP24, ARRB1, ASIC2, ASS1, ASTN2, BRINP2, CACNG5, CARHSP1, CCDC171, CCDC7, CDK19, CDYL, CGREF1, CNTN6, COL22A1, CSMD2, CTNND2, CYP11A1, CYP39A1, DCC, DGKB, DISC1, DMD, DNAH9, EFHC2, EMC7, EREG, FAM107B, FAM110B, FAM53A, FEZ1, FHIT, FSIP1, GOLT1A, GPC5, GPC6, GRIN2B, HERC4, HMGCLL1, IDS, IFNE, IL33R, IMPG1, INPP4A, IRAK3, ITGA3, ITPR1, LINGO2, LMO1, LMX1B, LRMDA, MCTP1, ME3, MME, MORN5, MRPS31, MYOF, NAALAD2, NINJ2, NRCAM, ODAM, OPHN1, P4HA2, PALD1, PIP5K1A, PKIB, PLXDC2, PMS1, PPFIA2, PRDM5, PSMA7, PTCHD1, RASSF2, RBFOX1, SHROOM2, SLC38A1, SLC6A11, SMAD9, THOC5, TLN2, TMEFF2, TMEM132D, UVSSA, WWOX

Column: 1471-2164-14-497-S2.csv--Component_genes
Caption: approach, NC subjects in FHS and THCCG subjects with multiple high blood pressure readings (≥1**2**)  Additional file 2Sample IDs used in the 5 datasets  Click here for file
Genes (73): ALG8, ARHGEF17, CDKAL1, CSMD3, FARS2, GAS7, GJB6, GRID2, GRM5, HERC3, HS2ST1, IFIT5, IKZF1, IKZF2, ITM2A, JPH1, KCNB1, KDM4C, KLHL15, KRTAP3-2, KSR2, LIMD2, LIX1, LRP1B, LTBP1, MED12L, MMP16, MUSK, NCOA1, NHS, NLGN4X, NR1H4, NRXN1, NTAN1, OPCML, OR2H2, PCDH11X, PDE7B, PLD5, PPP2R5E, PRKCH, PRKG1, PTPRT, RAPGEF3, SCFD2, SEMA6A, SERPINC1, SLC12A8, SLC22A13, STK17A, SUB1, SULT4A1, SYN2, TBPL2, TBX15, TBX5, TECTA, TEX11, TMTC2, TNFRSF19, TNIK, TOR1AIP1, TRIM25, TRIO, TRPM7, TRPM8, VAV2, VPS13A, XRCC4, YWHAH, ZMYND11, ZNF331, ZNF414
